Source: Rummagene, which extracts columns of genes from supplementary tables. Genes are given as human symbols even where the study used another organism, and not in the table's order.

Genes (1212): HYCC1, FOXO4, ZNF525, PHAX, UTP25, CYB5D1, ZNF181, PTK2B, SMYD2, ACLY, STK25, CHERP, PARP9, STX6, TWF2, SIVA1, STAT6, TMC6, SARNP, SUSD6, ITGB7, COPB2, ZDHHC5, PPP6R2, TRAPPC2, INTS8, HNRNPR, DENND1C, AIFM2, AGRN, SUPT5H, ZMYND11, MYDGF, ELF1, SNAP23, NCAPH, TRIM22, EP300, SRRD, KANSL2, TRIM27, JAK2, GSAP, SMARCE1, TPM3, PSMB4, NT5C2, FLOT1, SEPTIN7, COPS3, SLC25A32, BET1L, SLC17A9, TMEM131L, ZNF224, CNOT7, DNAJA3, FLYWCH1, VMA22, RAD23B, ANKS3, UBE2G2, CAPG, TRPV2, METTL2B, KARS1, TRMT1L, USP3, SF3A1, CTDSP1, CENPC, TMED2, PPP1R15B, TAGAP, GBP2, ECT2, ZNF484, P4HTM, HLA-DOB, PTPN1, SPTLC1, SMC5, CHCHD7, HAUS5, EIF4A2, ACTL6A, MAST3, RAB24, DUT, MLX, HIRIP3, FBL, CS, PPIG, ACOT9, STXBP3, SQSTM1, GTF3C5, FASN, ZNF711, XYLT2, ACAA1, BNIP3, CCT8, ALOX5, RPS7, TAP1, SYMPK, UQCRH, GON4L, C6orf89, THRAP3, STK16, CD53, RSAD2, CD19, TMEM63A, ZNF622, GORASP1, UBE2J1, HSP90AB1, HNRNPC, RAP1A, ERI3, STAM, DDX42, DAZAP1, WAS, ZNF512, ZNF692, RAB35, PPIB, COG4, DTX3L, NDUFB5, CYBC1, TTC13, RPL10A, B4GALT1, PDCD6, ZFAND1, CKLF, GBA2, RBM17, COTL1, RNPC3, HADHA, SPECC1L, STAT1, EIF4B, SAFB2, ILF2, PPP1R37, SIDT1, POLG2, PIGA, POLR2E, MBD4, CCDC88C, ZMYM3, RPUSD1, PRPF38B, DRG2, ATG3, OSBPL2, FCHSD1, PRR13, SLF2, OAS3, COPS8, TRIM11, DNAJC5, VPS4A, NIFK, SIGMAR1, GAR1, TASOR, JADE1, GHDC, IFNGR1, TRAPPC3, CANX, ARID3B, ZNF540, GUK1, EML3, COPG2, ADH5, RHBDF2, EIF4ENIF1, E2F4, TPI1, RBM3, ZDHHC6, MICB, PCMTD2, BAX, DELE1, TRAF5, GPHRA, ACSL5, CCT7, ATG4C, RIMOC1, ZKSCAN3, PGBD2, C10orf88, TBC1D13, EGLN2, PIM2, QTRT1, SCAMP2, NAA35, TBC1D10C, ZBTB33, ARHGAP30, RFXANK, MATR3, TBCCD1, FRMD8, TSC22D3, TMEM109, PTOV1, UROS, TAF1A, GSS, TBCEL, CDCA7L, SNRNP25, COG3, APOBEC3B, CENPW, XRRA1, CTNNB1, PPP2R5A, IRF7, FCSK, EML2, FGFR1OP2, RPL6, EIF3I, UBE4A, DRAM2, NELFCD, MYO18A, IRF5, UHRF2, WSB1, TMEM183A, FERMT3, RBM12, ANKZF1, ZNF567, SEC61G, MITD1, NAP1L4, TTF2, PASK, IMMT, LDLRAP1, ZNF585B, PLA2G15, ARHGAP4, APPBP2, NCF4, AARS2, TARDBP, DGKZ, NUP205, CRELD2, SSR3, CLPTM1, PCNA, IST1, ESCO1, SLC38A10, BAZ1B, INPP5K, TRAF6, JAK1, MUL1, PDPR, RNASET2, CRBN, AP5M1, HEATR5B, IL10RA, TCERG1, CASP3, ERCC6L2, SFPQ, OSBPL3, POLR2K, ZNF316, ARGLU1, LGALS9, NMI, FLI1, MFN1, CLASP1, BNIP2, LPCAT1, YY1, MTG1, TMEM154, UBA2, STIP1, PSPC1, CARD19, HP1BP3, BRD8, PPP3CC, TAMM41, HNRNPD, RBM27, NOL11, SNX14, OFD1, GNB1, NCOA4, HMGN3, ZNF623, QSOX1, PARP8, ACIN1, MTX1, UBE2L6, SLC25A13, ANXA6, HIPK3, GCDH, ACTB, COCH, MPC2, SF3B3, GABPA, ZNF875, FASTKD3, GADD45A, CD48, NLRC3, ACADM, LONP1, GGA1, RBBP7, SNX10, MRPS35, DHCR24, COX17, BUB3, MGST3, YWHAQ, IDH3B, GRSF1, SLC25A39, PPP1CA, GTF3C3, MGRN1, PRR5, INTS12, SEMA4D, PPP1R21, RBM26, NT5DC1, NEDD9, MINK1, RESF1, TOMM20, PPP2R2D, NUP210, IRF8, GPAA1, MKI67, PPP2R3C, TKFC, NAA10, PRMT1, TMEM106C, ANGEL1, CIITA, RPS24, PSAP, TRIM24, ESD, DGUOK, PSD4, PCNP, ELOA, TBK1, DPP7, PPP3CA, TAF2, TPCN2, EDEM3, SLC39A9, MCU, DLGAP4, APPL1, SP110, SRPRA, PHF8, RASA1, MYL12A, ST13, PPP2R1B, CD46, PPP2R2A, IWS1, CSNK2A1, RAP1B, ERVK3-1, IPPK, ZNF92, UBA3, TSC2, OGA, AMPD2, ELL, NFATC2IP, CCT3, NDUFV2, UTP18, NHERF1, KRABD5, FBXO9, TRIB1, CAPN2, PTDSS1, CUL1, FGD3, SELENOW, URI1, TNIP1, TRAM1, UQCC6, YTHDF3, METTL26, ABHD5, ETFDH, ARFGEF2, TTC14, DEF8, STARD7, GOPC, PHF11, CABIN1, CD22, ARHGAP9, ZNF664, KLHL36, NDUFAF6, YTHDC2, ARHGAP27, EXOC7, EMC1, RPP30, PPP2R5C, TRAFD1, CARD8, ARL1, SPG7, SUN2, UNC50, IDI1, HADH, OS9, MYNN, FMNL3, GTF3A, INPP5D, FXYD5, STARD3NL, ITGB1BP1, SASH3, PDCD6IP, NOMO3, PEX14, TSC22D4, INTS2, MLKL, BTN3A3, CDC40, IFI44L, EIF4A1, PFN2, DDX1, CSNK1E, ENTPD1, QRICH1, EIF2D, EPSTI1, SLC12A9, RBIS, IL4R, PDAP1, AP3M2, SLTM, SEPTIN1, BCS1L, CCDC174, PRELID3B, SNRPA, SETDB1, ATP5PB, CHFR, TRMO, MTERF4, LAMP1, TMEM248, DNM2, QTRT2, PCM1, CCNG2, EIF4A3, ARHGEF7, GLT8D1, FAAP100, HCLS1, SUDS3, ANXA11, TPM4, RPE, HNRNPDL, QDPR, WDR41, STAT2, CTSC, AIDA, SMARCD1, TACC3, SNRPC, HPCAL1, NADSYN1, DARS2, PIP5K1A, TJAP1, PHF12, OXA1L, CCT4, GCLC, BRD3OS, ANAPC5, ODF2, RABGEF1, SENP6, PTPN7, LEMD3, PRKAR1A, FLOT2, FNBP4, AARS1, DDX17, LRCH4, PAXBP1, MPI, CRNKL1, AGTRAP, MASTL, MAPKAPK5, TIA1, RETREG3, NHP2, YARS1, ARHGEF2, TMEM67, HERC2, VAV1, NUP160, EIF5, ZRSR2, GRN, CGGBP1, SP3, XAB2, ICAM3, BTK, UBAC1, ALDH9A1, RIOK2, XPOT, TM2D1, MAN1B1, SP140L, CEP250, UBE3B, GOLGA5, RHOC, HM13, BTN3A1, SRFBP1, PSMC4, POLR2B, TUBGCP6, POLR3F, ERICH1, PSMB1, ZNF302, ERLIN1, SCYL3, SETDB2, P2RY8, GDI1, ZNF550, ZNF559, CBLL1, DPH7, SCAMP3, BUD31, CNTROB, TAB1, TERF2IP, NECAP2, ECPAS, AFG3L2, USP14, LAP3, ZNF26, USP15, ZFYVE27, RRP8, PDCD4, SUN1, AKR1B1, NDUFA10, RIOK3, SEM1, FDPS, CCDC12, UBFD1, CREB1, BTN2A1, RNASEH2B, UBQLN1, TEX261, RASAL3, NDUFS8, BTBD10, CHTOP, MAN2A2, RPS6KB2, PFN1, GLRX, TANK, MCUB, ARHGEF1, MAEA, SLIRP, FCER2, DYNC2I2, TYMP, UQCRC2, CCND3, ERCC5, TTC19, RPRD2, EPC1, SPIB, RAB8A, ARPC4, VRK2, NFKBIZ, RNF20, ETS1, DGKD, CD47, ATIC, YIPF1, CTDSP2, DHX58, SLC35E2B, ZBTB35, PEX1, IARS1, PHKB, DDX60L, TP53BP1, RRM1, ATPSCKMT, U2AF2, SRRM1, COPS7B, CYB5A, PYCR1, LAMP2, TPRA1, DNPEP, VPS45, MPC1, VDAC2, WASHC2A, TSEN54, MAT2B, POR, ZDHHC13, DNAJC14, FBXO25, TCIRG1, AP1G2, RIGI, EPS15, MYO1G, CD37, TTI1, RAB28, TBC1D10A, METAP1, EXOSC8, CXCR4, IL2RG, DBNL, PACSIN2, VARS1, ATG16L2, CCNT2, ERCC3, ZGPAT, PDK3, GEMIN4, DUS2, CYBB, PI4K2B, CCDC32, RALGPS2, FBXO5, SETD5, PTMA, ZFP62, SRSF1, ZFP36L2, RBM6, CPSF1, CDC25B, SET, DGCR6L, FHOD1, C1GALT1, P4HB, COQ10A, SLC25A3, YKT6, SLC44A2, ADA2, WDR81, PKM, NPEPPS, TTC17, ARHGDIB, LYPLA1, GPSM3, PITRM1, NIF3L1, MRPL16, ZNF419, CNIH1, GSE1, MRPS27, DDX39A, NCF1, ATAD3A, LSP1, TSLIG3A, C9orf78, RBM19, S1PR1, CSTF1, CNOT11, RRP15, SAXO6, ZNF549, PRKAB1, ATAD2, LARS1, CASP4, TBC1D9B, UBP1, DNAJB14, TPR, FUBP3, SLC30A6, ZNF263, FBXO7, CHST10, CEP57L1, ZNF354A, ARL6, TCHP, VIM, B4GALT3, SKIL, METTL5, YEATS2, ANKHD1, FTH1, COG6, TWF1, DMTF1, DENND2D, STAU1, CD84, ARRDC1, MAN2B2, EIF2B1, MAU2, VPS18, DDRGK1, FUCA2, GRAMD4, SEC23IP, SLC12A7, LTA4H, NISCH, MFSD1, ACAD11, NNT, SNAPC4, LGALS8, UBE2E1, SETD3, JKAMP, ITGB2, RANBP1, GPATCH4, SUPT20H, PMS1, ACAA2, MFNG, TM7SF2, SSR2, PTPN22, ZNF346, H2AC6, CAPN1, ERGIC3, SMU1, SARS1, TRAF7, TRAF3IP3, PNN, TXLNG, TFDP1, KHDC4, CIRBP, SELL, ACADVL, SON, TMEM260, PNISR, UNKL, NELFA, KCTD18, HACD3, ZNF615, MLF2, RBMX, RACK1, EFR3A, PHF20L1, ZNF468, RRAGB, NMT1, IRAG2, STK10, CUL4B, TFAM, DDX46, FAM168B, ICE2, MUTYH, CCDC6, TMEM214, PACC1, C18orf21, SEC61A1, N4BP2L2, TDG, MYLIP, RBL1, VPS52, MMS19, ANXA4, RAB14, DDX24, IDS, GNPAT, PPID, ZNF687, RSAD1, TRIM25, FCGR2B, SMAD4, NARF, EBNA1BP2, CAPRIN2, EEF1D, TRMT6, MTMR6, COMMD3, SIDT2, POFUT2, CLNS1A, PDCD2, JMJD6, NSD3, FIBP, XBP1, PTGES3, IFT25, RASA3, PFKL, RCC1, RNF31, USPL1, CAPN10, BCAP31, RNF126, COASY, PANK2, IRAK4, RGS14, SUSD3, KCTD5, INTS14, BTN3A2, POLE, ANKRD28, NUMB, LBHD1, COA1, ZNF75A, PRKD2, KLHDC3, PLEKHJ1, NOP58, MYO19, GRK6, CLCC1, IKBKB, REC8, TAPBPL, MEF2C, PIAS2, FIP1L1, EXOSC7, SH3GLB2, TNFRSF14, RAB7A, ZRANB2, ABCB4, ARID2, TNFRSF17, ISCU, WDR11, MIGA2, REXO4, SAMSN1, ACTR3, ZDHHC16, ITGB1, MNDA, SLFN13, TAF1D, RERE, AUP1, CPNE3, CAMK2D, NSD2, CTSH, MRPS5, KAT2A, MTHFD1, CALCOCO1, SHOC2, CWC15, RPS27L, PHF19, SLC35B3, CNP, IFI44, DYNC1LI1, VPS16, YY1AP1, RALY, CLK2, HELQ, NCKAP5L, LAMTOR1, THOC2, SH3BP5, TRMT61B, PCNX4, RAC2, STAP1, USP22, DOK1, GSTK1, PAK1, RMC1, PIP4K2C, SDF4, STK4, SIPA1, CENPX, SNRPB2, CHI3L2, NDUFS1, FEZ2, IFI16, C5orf22, IQGAP1, PAIP1, VPS28, KIZ, RAD21, MPPE1, AP1M1, ACOT8, TTLL12, PTPN6, ZNF274, GFUS, MSL1, BAG1, SRSF5, SNX20, ADD1, TAP2, ZNF202, TBC1D17, CTC1, TRUB1, ELMOD2, POC5, GPBP1L1, CARS2, YWHAZ, TRIM5, CCND2, SNRNP70, FBXO42, PARP12, ATF5, ESS2, ATPAF2, TPD52L2, ENOPH1, ZNG1E, IKZF5, MIOS, STAG1, GIN1, BLK, MAP3K11, GDI2, HGS, ABCE1, UCKL1, TBC1D31, CLPX, CCT6A, TBCK, VPS29, SRP9, H2AX, PDE4B, TMEM128, RPUSD4, WDR19, CPSF2, SCAF8, NABP1, CDC50A, TMEM219, PARP16, SLC38A5, VPS51, NDUFB10, POLR3H, JADE2, MMADHC, MTMR3, TBCD, RBM33, IFIH1, SLC30A9, SMARCB1, ZNF300, DCAF1, CLK1, DCAF5, RPS6KC1, NAXD, AP2M1, RB1, VPS50, PSME1, KLHDC4, IDH3A, ECHDC1, ERLEC1, COG2, LAMTOR3, ORC3, CYRIB, EBAG9, MRPL18, THAP5, PITPNB, MSMO1, SKP2, LINS1, REX1BD, FASTKD1, STAT5B, PDK2, DNAJB2, DUSP10, MPHOSPH10, L3MBTL2, NCDN, LARP7, LMBR1L, PPIL2, RTCA, HACD4, DDHD2, PIK3AP1, NUP85, GFM2, GRK5, WARS1, NCAPD2, INTS7, NUB1, ANKFY1, NSMCE4A, AMPD3, CEP131, LRRC45, PARP1, REEP4, ITPR3, PSMA5, DTYMK, ARRDC3, TAF6L, XRN1, MOV10, FBXL18, GOLGA1, PRKAB2, ALAD, RPS6KB1, FHIP1B, CIAO2A, EIF2B2, PRKD3, CDC42, FOXJ3, TRMU, MECP2, PNRC1, SCRN2, SRSF3, SYNRG, DENND4B, CLIP4, LMF2, RLIG1, LPCAT4, TDRD3, ARL6IP1, LAPTM4A, CDK10, CDC42SE1, DHX9, ZSCAN25, PEF1, MMUT, IFT57, DNAJA1, MALT1, BIRC2, HDAC1, TRIM38, CDK7, BMAL2, SH3GL1, MACF1, SPART, PCSK7, SH3BP1, RNF38, RPUSD3, PTPN23, TMX3, MAF1, UBE2I, SKIC8, GUCD1, ZDHHC20, TMBIM4, LETM1, COPS5, ASF1A, TSC1, MRPS31, ABI3, PMAIP1, ALCAM, RBM4B, PLSCR1, HPS1
Column: mmc6.xlsx-Data_S5b-Data_S5b_Results_of_differential_IR_isoform_usage_analyses_0h_vs_72h

Genes (1008): SLC25A3, TRMT6, LARP7, CLPTM1, USP3, LAMP2, RACK1, SLC38A10, MSL1, PSPC1, STXBP3, SKP2, ARPC4, PPP3CC, EML3, TCIRG1, NCAPD2, FMNL3, ODF2, KLHDC4, METTL5, SMC5, NAA35, MFN1, TBC1D9B, QSOX1, GPHRA, MINK1, TMEM63A, SLC17A9, GCDH, BTN3A3, ARHGAP9, CTC1, MACF1, ZGPAT, ZNF92, DDX60L, RBM17, VIM, INTS14, AGTRAP, P4HTM, EIF2B2, DYNC2I2, UBA2, BTK, QTRT1, COMMD3, C9orf78, PARP16, SETD5, FGFR1OP2, GHDC, METAP1, HP1BP3, SLC12A9, HCLS1, DNAJB14, PPP2R2D, TPM4, GBP2, CAPN1, NCOA4, CHTOP, JADE2, OFD1, ACIN1, SUPT20H, NUP205, RRM1, ABHD5, IKZF5, SH3GL1, SMARCE1, COQ10A, FBXO5, CUL1, CPNE3, DNAJB2, CCNT2, UBAC1, PIGA, PIM2, MLF2, GOLGA1, INTS8, EIF4A1, AMPD3, TTC19, ESS2, PPP2R5C, HERC2, URI1, STAT6, NOP58, ARHGEF7, COG2, BUD31, VPS4A, PARP1, TSC1, COCH, MAU2, YIPF1, CYB5A, DDRGK1, DCAF5, NCAPH, APOBEC3B, TXLNG, USP22, PANK2, B4GALT3, ACSL5, POLR2K, ZFYVE27, GTF3C3, DMTF1, NHERF1, ANKRD28, VARS1, CNOT7, TRMT61B, PHF11, CRNKL1, JMJD6, NUMB, SF3A1, ARGLU1, DGCR6L, MMADHC, WDR41, ACLY, TTI1, CYRIB, GRN, ZFAND1, FBXO7, SLF2, TPR, TMC6, TRPV2, PRPF38B, ACOT8, KANSL2, RANBP1, C6orf89, PNN, NDUFS1, FHIP1B, COPS3, TTLL12, RBM33, WSB1, DENND1C, UBFD1, HSP90AB1, TRIM27, CDCA7L, AUP1, EXOSC8, UBE3B, SPART, UNC50, ZNF468, CAPRIN2, PRKAB1, ITGB1BP1, KHDC4, BIRC2, SKIL, CCNG2, STK4, THAP5, TMEM131L, CDC50A, UBE2E1, NNT, MYNN, SRSF5, SARS1, CD46, SMYD2, MPI, FLI1, POLE, PI4K2B, POLR3H, FCER2, ATG3, ZNF664, SF3B3, SRRD, CTSH, ECHDC1, ANKFY1, PITPNB, LTA4H, CCT8, PRKAB2, LAPTM4A, IPPK, STARD7, ZNF540, FAAP100, RBBP7, TFAM, XAB2, RSAD2, GNB1, VPS50, IFNGR1, GABPA, PAK1, MOV10, PHKB, ITPR3, CDC40, ACADM, NUP85, VPS45, TRMU, UBE2J1, ZDHHC16, CCT6A, CTNNB1, PCM1, PPP2R5A, ZRANB2, LDLRAP1, METTL2B, PRR5, TNIP1, CD48, TM7SF2, COX17, NABP1, AARS1, STAT5B, WAS, ENOPH1, P4HB, CHST10, TOMM20, IL4R, TPRA1, CTDSP2, ERCC3, TRAPPC2, COA1, NSD3, PDE4B, PIP5K1A, MYDGF, RTCA, SLC25A13, FEZ2, MLKL, SETDB1, HEATR5B, NFATC2IP, POR, ZNF224, SETD3, ZNF875, FOXO4, SFPQ, SRP9, TTC13, YKT6, PIAS2, CDC42, SH3BP5, RPS6KB2, MAN2B2, PIK3AP1, KIZ, KCTD5, SCAF8, NUP210, SUSD3, ZNF181, LPCAT1, SNAP23, TNFRSF14, ZBTB33, HACD3, ICE2, SPTLC1, SLC12A7, DTYMK, CAMK2D, FOXJ3, RAP1A, POLR2B, DPP7, ARHGEF2, ISCU, ARHGAP4, TAP2, PTK2B, MITD1, FNBP4, YWHAQ, GPATCH4, RRP8, TAGAP, TASOR, SEMA4D, POC5, PDK3, CBLL1, VPS18, CTSC, ARL6, KLHL36, ZNF585B, VAV1, FGD3, DRAM2, RBM4B, TAMM41, SEPTIN7, LGALS8, LPCAT4, TBC1D10C, IRF7, RBMX, CAPN10, TAF1D, METTL26, PMAIP1, UROS, STAP1, AP2M1, TMEM128, ERGIC3, PPP1R21, JADE1, NAP1L4, RNF126, NCDN, CUL4B, TAF2, RIOK2, RAB8A, DDX17, RAP1B, SEC61G, COPB2, CYBB, ZFP36L2, CD19, TMEM67, INTS7, DELE1, SETDB2, CENPW, PHF12, CDK7, RIMOC1, ZNF567, NIF3L1, DNAJA1, RBIS, UBE2I, KCTD18, NCF1, CREB1, XBP1, ACTR3, ZNF549, VPS16, OGA, BTBD10, CNTROB, RGS14, LBHD1, SRFBP1, AP3M2, VPS52, ZNF419, WASHC2A, SH3GLB2, CALCOCO1, CHFR, INPP5D, DNAJA3, PKM, DHX9, EIF2D, MECP2, FUBP3, CENPX, UTP25, GDI1, REX1BD, ZRSR2, BTN3A1, PRKD2, CD53, STAU1, ERCC6L2, TRAF3IP3, PPP3CA, DUT, E2F4, N4BP2L2, CNIH1, GCLC, UBQLN1, TACC3, PAXBP1, SLC30A9, ELMOD2, EIF4A3, FIBP, RNF31, POFUT2, GPAA1, IARS1, MLX, PMS1, GSS, SIVA1, ACOT9, TBCCD1, TTF2, SSR3, PACC1, ESCO1, SEC61A1, FBXO9, SCRN2, PASK, ZNF26, MAPKAPK5, ATF5, SENP6, NARF, FLYWCH1, SIGMAR1, RALGPS2, DGKD, SUN2, PRELID3B, UBE4A, CD37, KAT2A, ITGB2, ERICH1, PTDSS1, SNRPB2, DDX39A, PDCD6, STK16, SUPT5H, L3MBTL2, TSC2, ZNF354A, HM13, YY1AP1, AARS2, EGLN2, ZNF75A, MRPS5, QRICH1, ZSCAN25, SCAMP2, NELFCD, DPH7, AP5M1, PRKD3, LAP3, MNDA, DNPEP, PTPN1, TSC22D4, ALDH9A1, YY1, ABI3, FXYD5, DDX42, TMED2, SLFN13, TMX3, NMI, ANGEL1, STK25, HPCAL1, NDUFS8, CGGBP1, EIF4A2, ATAD3A, SNX10, PTOV1, ABCB4, VPS28, GTF3C5, RFXANK, CENPC, MATR3, PLSCR1, CCT4, GFM2, CARS2, ZNF623, RAB24, MMUT, RNPC3, ELF1, TJAP1, ARL6IP1, MPHOSPH10, PPP1R37, PSMB1, SON, TMEM106C, ATIC, PLA2G15, EP300, CEP57L1, MYO1G, IRAG2, TWF1, MYO18A, SLTM, TRIB1, RASAL3, NLRC3, ACAA1, ARHGEF1, YTHDF3, LINS1, ACTB, EXOC7, ECPAS, RPS6KC1, EML2, NDUFV2, ZNG1E, CIITA, ZMYM3, MTX1, ATG4C, TRIM24, WDR11, BET1L, MAF1, MRPS31, HGS, TAP1, COG3, COPS8, PRKAR1A, ACADVL, DDX24, HADHA, RBM27, DRG2, ALOX5, RPS27L, QTRT2, LAMP1, SLC39A9, PHAX, CD22, BAX, SKIC8, FASTKD3, SPECC1L, UHRF2, RAB35, SAXO6, ARHGAP27, XYLT2, ESD, EBAG9, ZNF346, DNM2, PSMB4, ZNF202, EIF5, CCDC12, ENTPD1, CCND2, PFKL, CYBC1, ADD1, RPP30, CXCR4, MYO19, SNRNP70, CASP3, ABCE1, ELL, CLPX, BTN2A1, ZFP62, SIDT1, MRPL16, C1GALT1, C10orf88, CNOT11, ANKHD1, HNRNPDL, TMEM154, CYB5D1, SUSD6, ATG16L2, B4GALT1, SLC25A39, SP3, PPP2R3C, GPSM3, NDUFA10, ZNF300, GOPC, ACAD11, AP1G2, SCYL3, RAB28, UQCRC2, NOMO3, TBC1D17, PDCD2, GNPAT, SEPTIN1, MYLIP, MTHFD1, AP1M1, TRUB1, ITGB1, PCNA, LAMTOR1, SRRM1, AKR1B1, TBK1, JAK1, MTMR3, RMC1, MEF2C, TSEN54, UQCC6, ADH5, ZDHHC5, DDHD2, MUL1, MAP3K11, STIP1, CABIN1, CRBN, PACSIN2, USP15, PEX1, CD47, TDG, DDX1, BUB3, RNF38, LSP1, DUS2, SUN1, PTPN23, AIFM2, KLHDC3, IKBKB, PDCD4, TAPBPL, DHX58, NT5C2, MTG1, YTHDC2, IL2RG, SQSTM1, PDAP1, H2AX, OSBPL2, TTC14, PPIG, STARD3NL, RALY, SRSF1, TYMP, RHBDF2, RPS6KB1, CCDC32, ARRDC3, SP140L, ZNF302, PPP2R1B, CD84, JKAMP, RBM12, RAB7A, PPIB, CPSF1, YEATS2, APPBP2, NOL11, SLC44A2, C18orf21, MBD4, GSAP, TSLIG3A, CCDC174, ZNF484, TSC22D3, PTPN22, MRPS27, GRK6, PPP2R2A, MIGA2, LMF2, FTH1, SRSF3, SMU1, HNRNPR, THRAP3, ZNF550, RPE, TARDBP, SAMSN1, THOC2, RESF1, CRELD2, INPP5K, POLG2, ETS1, ARRDC1, MTMR6, GFUS, OXA1L, PPP1CA, IFT57, ZNF559, CWC15, MTERF4, GORASP1, FBXO25, TRAF5, PEX14, RB1, DTX3L, NSD2, EIF2B1, MIOS, ZNF711, ARID2, TANK, MGRN1, VMA22, VPS51, TP53BP1, STX6, SMARCB1, RRAGB, C5orf22, BRD3OS, HDAC1, TBCEL, GRK5, GSTK1, TRMO, RAD21, RBM6, MFSD1, TRMT1L, ATPAF2, IFI44, DENND4B, ZNF692, IFI44L, IST1, ITGB7, FASN, DYNC1LI1, RBM26, FCHSD1, CS, LMBR1L, PDPR, IWS1, USP14, STAT2, REXO4, SYNRG, TPD52L2, TBC1D10A, VRK2, ZNF274, PHF8, NAXD, MAN1B1, HMGN3, IL10RA, HIRIP3, MASTL, SLIRP, NDUFB10, SHOC2, DDX46, RPUSD4, RETREG3, LEMD3, EXOSC7, MPPE1, CSNK1E, COG4, TTC17, CCND3, SAFB2, ZNF615, HIPK3, PSMC4, TRIM25, PEF1, COPS7B, PCSK7, PTPN7, BLK, IRF8, LAMTOR3, NUP160, IFI16, TMEM109, CHERP, RBM3, NDUFAF6, NCKAP5L, GGA1, SNX20, FUCA2, PDCD6IP, NT5DC1, UTP18, RCC1, OS9, SLC25A32, SMARCD1, CCDC88C, TIA1, IFIH1, TKFC, AMPD2, MUTYH, DNAJC5, LETM1, TAB1, JAK2, TCHP, PPP1R15B, CLK2, USPL1, GUCD1, SIPA1, MICB, PHF20L1, PCNP, RIGI, ERLEC1, NADSYN1, NIFK, CLNS1A, NFKBIZ, DENND2D, RNF20, COG6, ANXA11, YARS1, HLA-DOB, ERLIN1, STAT1, RNASEH2B, TBCK, SUDS3, RABGEF1, BAG1, NCF4, DBNL, SIDT2, ZNF687, ARID3B, TERF2IP, LGALS9, CLK1, PARP8, PNRC1, NMT1, SLC35E2B, EPS15, COASY, TRIM22, ZDHHC6, MPC2, CAPN2, INTS2, AGRN, ALCAM, TUBGCP6, RPL10A, IRF5, FIP1L1, FHOD1, TRAF6, CEP250, ATAD2, TMEM183A, SMAD4, HADH, RPS24, NISCH, BNIP2, DGUOK, MMS19, IDI1, PSD4, RSAD1, ILF2, BCS1L, TRAF7, LRRC45, CCDC6, ZNF316, GIN1, HYCC1, ZMYND11, WDR81, LONP1, GRSF1, IRAK4, IFT25, KARS1, STAM, EMC1, TM2D1, NECAP2, TMEM260, MAN2A2, COPS5, IDH3B, PITRM1, AIDA, UBE2G2, MAT2B, CKLF, CARD8, REC8, CEP131, PNISR, ZDHHC20, SASH3, NELFA, TMEM214, PARP12, RAB14, DAZAP1, CDC42SE1, TEX261, ZNF512, SPG7, EPC1, APPL1, TRAFD1, HPS1, CDK10, UBP1, TRIM11, HNRNPD, FERMT3, EBNA1BP2, ERCC5, FBXO42, EPSTI1, BRD8, PHF19, ACTL6A, RRP15, CHCHD7, ELOA, TDRD3, DLGAP4, PPP6R2, RPS7, ANKZF1, POLR3F, TRIM38, ZNF622, IDS, NEDD9, LRCH4, XRN1, ARL1, ANAPC5, PAIP1, GPBP1L1, ZBTB35, ANKS3, IDH3A, RNASET2, SDF4, RPUSD1, RIOK3, RAD23B, CNP, TCERG1, MAEA
Column: mmc6.xlsx-Data_S5c-Data_S5c_Isoform_fraction_IF_values_of_IR_isofoms

Genes (186): RBM5, ZC3H18, TRA2B, HNRNPLL, KDM1A, DDX5, TSLIG3C, DDX3X, WBP11, PCBP4, RP9, RBM15, HNRNPUL1, SNRPE, DHX57, ZCRB1, PPP2CA, NUP98, CSTF3, DHX16, SYF2, ZPR1, THOC3, HSPA1B, RBM15B, PIK3R1, U2SURP, MAGOH, POLR2F, HNRNPK, ZNF638, AGGF1, PLRG1, U2AF1, RTCB, MAGOHB, PTBP3, SREK1, SRRM2, ZC3H10, RBM11, ZNF830, QKI, POLR2A, DHX15, RBM12B, SNIP1, HNRNPA1, CPSF3, SNRPD1, SUGP1, DYRK1A, LUC7L3, CSTF2, C1QBP, HTATSF1, HNRNPL, YTHDC1, DNAJC8, PCBP2, ISY1, SNRPB, SF3B1, COIL, HNRNPF, RPS13, CPSF4, LSM10, SNRNP27, SRSF4, SAP18, SRPK2, PRMT5, DDX23, HSPA1L, PPIL1, WTAP, CASC3, SLC38A2, GEMIN8, MBNL2, POLR2C, GPKOW, HNRNPM, CD2BP2, RBM14, NUCLEOLIN, PRPF40A, SNRPA1, UPF3B, TOE1, SMN2, FXR1, RBM22, ELAVL1, CCNL1, AHNAK, HNRNPA0, SRSF9, SLU7, ZNF326, METTL14, CCAR2, RBM10, FRA10AC1, POLR2L, SETX, PPIE, LSM5, NCBP1, RTRAF, CWF19L2, PPWD1, RBBP6, TSEN15, YBX1, FAM50A, PABPC1, DHX38, PCF11, SNRPN, SCAF1, CELF2, WBP4, SUGP2, ZNF207, REST, GEMIN7, LUC7L2, CCNL2, LSM7, CELF1, HNRNPA3, MBNL1, SNU13, RBM28, MTREX, ALYREF, FMR1, FXR2, WDR77, TFIP11, RBM4, STRAP, LSM3, PRMT7, HSPA1A, BCAS2, DDX41, RRAGC, SRSF6, SNRPD3, DNAJC6, TXNL4A, MFAP1, SF3B5, PRPF8, WDR33, GEMIN5, SRSF7, SREK1IP1, PRPF18, SRSF10, CLASRP, EFTUD2, LSM4, PPP1R9B, RBM39, FAM32A, SNRPF, ARL6IP4, TSLIG3B, KHDRBS1, CPSF7, TRA2A, FAM50B, MBNL3, NOSIP, METTL16, AQR, AKAP17A, METTL3, POLR2D, SRSF8, BUD13, PRPF19
Column: mmc7.xlsx-Data_S6-Unnamed_1

Paper: PMC11602592 (part 2 of 4)
